Source: Rummagene, which extracts columns of genes from supplementary tables. Genes are given as human symbols even where the study used another organism, and not in the table's order.

Genes (24): PDHA1 PDHB HADHB NDUFA10 AIFM1 FH SUCLA2 SDHA HADHA ACADVL OPA1 NDUFB8 OGDH MDH2 LETM1 CYC1 NDUFB11 IMMT PMPCA CAT CHCHD1 GOT2 SUCLG2 SLC25A13
Column: fmolb-11-1470496.nxml-TABLE_2-Symbol

Paper: PMC11472020
